Paper: PMC11397303
Gene lists read by software from the paper's tables and supplementary files (Rummagene). Names were converted to human gene symbols, whatever the organism studied; row order is not kept.

Column: fnut-11-1394298.nxml-Table_3-Tear_analytes_pg_mL
Genes (6): IL17A, IL10, IL6, ICAM1, TNF, MMP9
